Paper: PMC7313119
Source: Rummagene, which extracts columns of genes from supplementary tables. Genes are given as human symbols even where the study used another organism, and not in the table's order.

Column: 12935_2020_1359_MOESM5_ESM.txt--transcription_factors
Caption: Furthermore, we explored the transcriptional factors (TFs) and binding proteins of RP11-89K21.1 and RP11-3**5**  Additional file 5. The transcription factors correlated with RP11-89K21.1
Genes (18): CTCF SP1 RBBP5 SUZ12 HNF4A ZBTB33 HNF4G TCF7L2 SPI1 FOXP2 CEBPB EZH2 REST ZNF263 YY1 EP300 MYC CHD1

Column: 12935_2020_1359_MOESM7_ESM.txt--transcription_factors
Caption: Furthermore, we explored the transcriptional factors (TFs) and binding proteins of RP11-89K21.1 and RP11-35**7**  Additional file 7. The transcription factors correlated with RP11-357H14.17
Genes (29): RBBP5 CHD1 MYC HDAC2 SMC3 ZBTB7A ELF1 CTCF CCNT2 EZH2 BHLHE40 YY1 SUZ12 SPI1 MAZ HMGN3 TEAD4 REST RCOR1 EP300 ZZZ3 TBP UBTF CEBPB ZNF263 CHD2 E2F6 CTCFL TCF7L2
